Source: Rummagene, which extracts columns of genes from supplementary tables. Genes are given as human symbols even where the study used another organism, and not in the table's order.

Genes (10): BCL2, EGFR, FBXW7, IGF1R, MYB, PTEN, RAC1, TP53, VEGFA, ZEB1
Column: ijms-22-04910.nxml--Target_Gene_ID
Caption: miRNAs targeting proteins typically associated with promoting inflammation, including IGF1R, PTEN, VEGFA and BCL2 (**Table 5**)  Common targets of SF EV miRNAs found to be significantly enriched in the joints of RA patients with high-grade inflammationIGF1RPTENVEGFABCL2FBXW7MYBEGFRRAC1TP53ZEB1

Paper: PMC8125513
